Gene lists read by software from the paper's tables and supplementary files (Rummagene). Names were converted to human gene symbols, whatever the organism studied; row order is not kept.

Genes (15): CORO1C, CTPS1, CUTA, ELOB, EPS8L2, FLNB, HSPA1A, MAP1A, PACSIN2, PDE1C, PDLIM2, PSMB7, PSMB8, STAT1, UFL1
Column: main.nxml--Gene_symbol
Caption: with those in primary schwannoma cells, 11 were found commonly upregulated and 4 downregulated (**Table 1**)  Phospho-proteins commonly and significantly up- or downregulated in Ben Men-1 and primary schwannoma cells (p < 0.05)CORO1CCTPSCUTAEPS8L2FLNBHSPA1APDE1CPDLIM2PSMB8STAT1TCEB2MAP1APACSIN2PSMB7UFL1

Genes (112): ACTN4, AKAP12, ALDOA, ALDOC, ANXA5, ATP2A2, ATP5F1B, ATP5ME, BCLAF1, CALD1, CAP1, CAPZB, CD59, CDH19, CLIC1, COL7A1, COX4I1, COX5A, CRLF1, CTNNA1, DDX3X, DHX15, DIP2B, EIF3A, EIF3K, EIF4G1, ERH, ETFB, FKBP2, FLNB, FLNC, FUBP1, FXR1, GAS7, GBE1, GSN, GSTK1, GSTP1, H1-10, H2BC3, HECTD1, HIGD1A, HINT1, HLA-C, HLA-DRB1, HMGB3, HNRNPA0, HNRNPM, HSP90B1, HSPH1, IMPA1, IMPDH2, ITGAV, KHSRP, KIF13B, KLC1, LASP1, LGALS3, LMNB2, MAP1A, MMP14, MYH9, MYL6, NAMPT, NDUFS3, NES, NNT, NOMO2, NUMA1, NUP214, OXCT1, PACSIN2, PAK2, PCDH1, PDIA3, PLOD1, PLXNB3, PPIF, PRDX1, PSMA1, PSMB5, PSMD4, PYGB, RANBP2, RBBP4, RHOB, RPL10, RPL13, RPL26, RPL36, RPL4, RPL9, RPN1, RPS15, RPS17, RPS9, RPSA, SART3, SEC24B, SF3B2, SH3PXD2A, SLC27A4, SMARCC2, SMC2, SND1, SPAG9, SRI, SVIL, TAGLN, XRCC5, XRCC6, YWHAZ
Column: mmc2.xlsx-Sheet1-Unnamed_1
Caption: < − 1. A list of the significant differentially expressed proteins is summarized in **Table S2**  Table S2Proteins significantly differentially expressed in primary schwannoma vs. Schwann cells

Genes (2427): AAGAB, AAK1, AAMP, ABCA1, ABCF1, ABI1, ABI2, ABL1, ABLIM1, ABLIM3, ABR, ABRAXAS2, ACACA, ACAP2, ACBD3, ACBD6, ACLY, ACTB, ACTC1, ACTN1, ACTN4, ACTR10, ACTR1A, ACTR2, ADAM10, ADAR, ADARB1, ADD1, ADD3, ADISSP, ADRM1, AEBP1, AFAP1, AFDN, AGAP1, AGAP3, AGFG1, AGO3, AGTPBP1, AHCTF1, AHCY, AHCYL1, AHCYL2, AHNAK, AHNAK2, AIMP1, AIMP2, AJUBA, AKAP10, AKAP12, AKAP13, AKR7A2, AKT1, AKT1S1, AKT2, AKT3, AKTIP, ALAD, ALDH18A1, ALDH1L2, ALDOA, ALKBH5, ALS2, AMPD2, AMPD3, ANAPC1, ANAPC2, ANAPC4, ANK2, ANK3, ANKIB1, ANKRD13D, ANKRD17, ANKRD28, ANKS1A, ANKZF1, ANLN, ANO10, ANP32A, ANP32B, ANP32E, ANXA1, ANXA11, ANXA2, ANXA3, ANXA4, ANXA5, ANXA6, AP1B1, AP1G1, AP1M1, AP1S1, AP2A1, AP2A2, AP2B1, AP2M1, AP2S1, AP3B1, AP3D1, AP3M1, AP3S1, APBB1, APBB2, APEX1, API5, APMAP, APP, APPL1, AQR, ARAF, ARAP1, ARAP3, ARCN1, ARF1, ARF4, ARFGAP1, ARFGAP2, ARFGEF1, ARFGEF2, ARFIP1, ARG1, ARHGAP1, ARHGAP10, ARHGAP12, ARHGAP17, ARHGAP18, ARHGAP21, ARHGAP29, ARHGAP31, ARHGAP35, ARHGAP5, ARHGDIA, ARHGDIB, ARHGEF1, ARHGEF10, ARHGEF12, ARHGEF16, ARHGEF2, ARHGEF40, ARHGEF5, ARIH1, ARIH2, ARL3, ARL6IP5, ARMC8, ARMC9, ARMCX3, ARMH3, ARPC3, ARPC4, ARRB1, ARSA, ARSB, ASAH1, ASAP1, ASAP2, ASCC2, ASCC3, ASMTL, ASNS, ASPH, ATG101, ATG2B, ATG3, ATG4B, ATG5, ATG7, ATIC, ATL1, ATL3, ATP13A1, ATP2A2, ATP2B1, ATP2B4, ATP5F1A, ATP5F1B, ATP5F1C, ATP5PB, ATP5PO, ATP6AP2, ATP6V1A, ATP6V1D, ATP6V1E1, ATP6V1G1, ATPAF2, ATXN2, ATXN2L, AVEN, AZGP1, BABAM1, BABAM2, BACC1, BAG2, BAG3, BAIAP2, BAIAP2L1, BANF1, BASP1, BAZ1B, BCAP29, BCAP31, BCAR1, BCAS3, BCCIP, BCKDHA, BCKDHB, BCKDK, BCL10, BCL2L13, BET1, BICC1, BICD2, BIN1, BIRC6, BLOC1S3, BLOC1S5, BLTP3B, BLVRA, BMP2K, BMS1, BNIP2, BNIP3, BNIP3L, BORCS5, BORCS6, BRCC3, BRIX1, BRK1, BSG, BTF3, BTF3L4, BYSL, BZW1, BZW2, C11orf58, C1QBP, C1orf174, C1orf198, C1orf35, C1orf52, C7orf25, C9orf78, CAB39, CAD, CALD1, CALR, CALU, CAMK1D, CAMK2D, CAMKK2, CAMSAP1, CAMSAP2, CAND1, CANX, CAP1, CAP2, CAPN1, CAPN2, CAPNS1, CAPRIN1, CARHSP1, CARMIL2, CARS1, CASK, CASP14, CASP7, CAST, CAV1, CAVIN1, CAVIN2, CAVIN3, CBFB, CBL, CBR1, CBX1, CBX3, CBX5, CC2D1A, CC2D1B, CCAR2, CCDC25, CCDC43, CCDC47, CCDC50, CCDC6, CCDC86, CCDC9, CCND1, CCNDBP1, CCNH, CCNK, CCNYL1, CCT2, CCT3, CCT4, CCT5, CCT6A, CCT7, CCT8, CD248, CD2AP, CD2BP2, CDC123, CDC16, CDC27, CDC34, CDC37, CDC42BPB, CDC42EP1, CDC42EP2, CDC42EP3, CDC42EP4, CDC50A, CDH11, CDIPT, CDK1, CDK14, CDK16, CDK17, CDK18, CDK5RAP3, CDK7, CDK9, CDKN2AIP, CDR2, CDR2L, CDV3, CEBPD, CEBPZ, CENPF, CENPV, CEP170, CERS2, CERT1, CFAP410, CFL1, CFL2, CHD4, CHKB, CHLSN, CHMP2B, CHMP3, CHMP4A, CHMP4B, CHMP5, CHMP7, CHRAC1, CIAO1, CIAO2A, CIAPIN1, CIBAR1, CISD1, CKAP4, CKAP5, CLASP1, CLASP2, CLIC1, CLIC4, CLIC6, CLINT1, CLIP1, CLIP2, CLN5, CLNS1A, CLTC, CMPK1, CMSS1, CNN3, CNOT1, CNOT12, CNOT9, CNP, CNPY2, CNPY3, CNPY4, CNTNAP1, COASY, COBLL1, COL18A1, COL1A1, COMT, COPA, COPB1, COPB2, COPE, COPG1, COPS2, COPS3, COPS4, COPS5, COPS6, COPS7A, COPS7B, COPS8, COPZ1, CORO1B, CORO1C, COTL1, COXFA4, CPD, CPNE1, CPNE7, CPSF1, CPSF6, CPSF7, CPT1A, CRELD1, CRK, CRKL, CROCC, CRTAP, CRYAB, CSDE1, CSE1L, CSNK1A1, CSNK1D, CSNK2A1, CSNK2A2, CSNK2B, CSRP1, CSTB, CSTF1, CTBP1, CTBP2, CTDP1, CTIF, CTNNA1, CTNNA2, CTNNAL1, CTNNB1, CTNNBL1, CTNND1, CTPS1, CTPS2, CTSA, CTSC, CTSD, CTSL, CTSZ, CTTN, CTTNBP2NL, CUL4B, CUL7, CUTA, CYB5A, CYB5B, CYB5R3, CYBC1, CYFIP1, CYFIP2, CYP1B1, CYP51A1, CYTH3, DAB2, DAD1, DAP3, DAPK1, DAPK3, DARS1, DBN1, DBNL, DBR1, DCAF10, DCAF16, DCAF6, DCAF7, DCAF8, DCBLD2, DCD, DCK, DCLK1, DCTN1, DCTN3, DCTN4, DCTPP1, DCUN1D5, DDB1, DDOST, DDRGK1, DDX10, DDX17, DDX19A, DDX21, DDX23, DDX24, DDX27, DDX39B, DDX3X, DDX41, DDX42, DDX46, DDX5, DDX50, DDX54, DDX55, DEK, DENND2A, DENND3, DENND4C, DENND5A, DFFA, DGKH, DGKQ, DHCR24, DHCR7, DHRS3, DHRS7, DHX15, DHX16, DHX29, DHX30, DHX32, DHX36, DHX37, DHX38, DHX57, DHX9, DIABLO, DICER1, DIP2A, DIP2B, DIS3L2, DKC1, DLC1, DLG1, DLGAP4, DMD, DMXL1, DMXL2, DNAAF10, DNAJA1, DNAJA2, DNAJB1, DNAJB11, DNAJB4, DNAJB6, DNAJC1, DNAJC13, DNAJC17, DNAJC21, DNAJC3, DNM1, DNM1L, DNM2, DNMBP, DNMT1, DNPEP, DNPH1, DOCK1, DOCK10, DOCK11, DOCK5, DOCK6, DOCK7, DOCK9, DOK1, DPM1, DPP7, DPYSL2, DPYSL3, DR1, DRAP1, DRG1, DRG2, DSC1, DSG1, DSP, DST, DSTN, DTD1, DUSP1, DUT, DVL2, DVL3, DYNC1H1, DYNC1I2, DYNC1LI1, DYNC1LI2, DYNLL1, DYNLL2, DYNLRB1, DYNLT1, DYNLT3, EBNA1BP2, ECE2, ECI2, EDC3, EDEM3, EEA1, EEF1B2, EEF1D, EEF1E1, EEF1G, EEF2, EEF2K, EFTUD2, EGFR, EHBP1, EHBP1L1, EHD1, EHD2, EHD3, EHD4, EI24, EIF1AD, EIF1AX, EIF2AK2, EIF2AK4, EIF2B3, EIF2B5, EIF2S1, EIF2S2, EIF2S3, EIF3A, EIF3B, EIF3C, EIF3D, EIF3E, EIF3F, EIF3G, EIF3H, EIF3I, EIF3J, EIF3K, EIF3L, EIF3M, EIF4A1, EIF4A2, EIF4B, EIF4E, EIF4E2, EIF4EBP1, EIF4G1, EIF4G2, EIF4G3, EIF5, EIF5A, EIF5B, EIF6, EIPR1, ELAC2, ELMO2, ELOA, ELOB, ELOC, ELOVL1, ELP1, EMC1, EMC2, EMC7, EMD, EML3, EML4, ENAH, ENDOD1, ENO1, EP300, EPB41L1, EPB41L2, EPB41L3, EPB41L5, EPDR1, EPHX1, EPN1, EPN2, EPRS1, EPS15, EPS15L1, EPS8, EPS8L2, ERC1, ERCC6, ERGIC1, ERLIN2, ERO1A, ERP29, ERP44, ESYT1, ESYT2, ETF1, EXOC1, EXOC2, EXOC3, EXOC4, EXOC5, EXOC6B, EXOC7, EXOC8, EXOSC1, EXOSC10, EXOSC2, EXOSC3, EXOSC4, EXOSC5, EXOSC6, EXOSC7, EZR, FABP5, FADS2, FAF1, FAF2, FAM114A1, FAM114A2, FAM120A, FAM177A1, FAM3C, FAM50A, FAM91A1, FARP1, FARP2, FASN, FBL, FBLN2, FBXL18, FBXO38, FCHSD1, FER, FERMT2, FGD4, FHIP2A, FHL1, FHL2, FHOD1, FIBP, FKBP11, FKBP4, FKBP5, FKBP8, FKBP9, FLCN, FLII, FLNA, FLNB, FLNC, FMNL2, FMNL3, FNBP1, FNBP1L, FNDC3B, FNTA, FNTB, FOCAD, FOXC1, FOXC2, FOXK1, FOXO3, FRMD6, FRMD8, FTH1, FTSJ1, FTSJ3, FXR1, FXR2, G3BP1, G3BP2, GAA, GABARAP, GANAB, GAPDH, GAPVD1, GAR1, GBA3, GBF1, GBP1, GCN1, GDI2, GEMIN5, GET3, GET4, GFPT1, GFPT2, GGA3, GGCX, GGH, GIGYF1, GIGYF2, GIPC1, GIT1, GLB1, GLG1, GLIPR2, GLRX3, GLYR1, GMFB, GMPR2, GNAS, GNB1, GNL1, GNL2, GNL3, GNS, GOLGA1, GOLGA3, GOLGA5, GOLT1B, GOPC, GORASP2, GOSR1, GPI, GPN1, GPN3, GPS1, GPSM1, GPX4, GPX8, GRWD1, GSDMD, GSK3A, GSK3B, GSPT1, GSTK1, GSTP1, GTF2A1, GTF2A2, GTF2E1, GTF2E2, GTF2F2, GTF2I, GTF3C5, GTPBP1, GTPBP4, GYS1, H1-2, H1-5, H2AC15, H2AC6, H2BC14, H2BC21, HABP4, HACD3, HAX1, HBS1L, HDAC2, HDAC6, HDAC7, HDGF, HDGFL3, HDLBP, HEATR3, HEATR5A, HEATR6, HECTD1, HECTD3, HECW2, HELZ, HERC1, HEXA, HEXB, HGS, HLA-A, HLA-C, HLCS, HLTF, HM13, HMGA1, HMGA2, HMGB1, HMGB2, HMGB3, HMGCL, HMOX1, HMOX2, HNRNPA1, HNRNPA2B1, HNRNPA3, HNRNPAB, HNRNPC, HNRNPD, HNRNPH1, HNRNPH2, HNRNPK, HNRNPLL, HNRNPM, HNRNPR, HNRNPU, HNRNPUL1, HNRNPUL2, HOOK3, HP1BP3, HPS5, HS1BP3, HSD17B12, HSD17B4, HSF1, HSP90AA1, HSP90AB1, HSP90B1, HSPA14, HSPA4, HSPA5, HSPA8, HSPA9, HSPB1, HSPB6, HSPB8, HSPBP1, HSPD1, HSPE1, HSPH1, HTATSF1, HTT, HUWE1, HYCC1, IARS1, IBTK, ICAM1, IFI16, IFIT2, IFIT3, IGBP1, IGF2BP1, IGF2BP2, IGF2BP3, IGF2R, IGFBP3, IGFBP5, IK, IKBIP, IKBKB, IL18, ILF2, ILF3, ILK, ILKAP, IMP3, IMP4, IMPDH2, INF2, INPP5F, INPPL1, INTS1, INTS10, INTS13, INTS14, INTS3, IP6K1, IPO4, IPO5, IPO7, IPO8, IPO9, IQGAP1, IQGAP2, IRF2BP1, IRF2BP2, IRF2BPL, IRF3, ISOC2, ITCH, ITGA4, ITGA5, ITGAV, ITGB1, ITPRID2, ITSN1, IVD, JMY, JPT1, JUN, JUND, JUP, KANK2, KATNAL1, KCTD10, KCTD12, KCTD15, KDM2A, KDM3B, KDM4B, KDM5C, KDSR, KHDRBS1, KHNYN, KIAA1191, KIAA1217, KIAA1755, KIF13A, KIF13B, KIF14, KIF1B, KIF1C, KIF27, KIF2A, KIF3A, KIF5B, KLC1, KLC2, KLC4, KLF16, KLHL36, KPNA1, KPNA3, KPNA4, KPNB1, KPRP, KRT17, KRT18, KRT19, KSR1, KTN1, LAMB1, LAMC1, LARP1, LARP4, LARP4B, LARP6, LARP7, LAS1L, LASP1, LBR, LCMT1, LCN1, LDHA, LDHB, LDLRAP1, LEMD2, LEMD3, LETM1, LGALS1, LIG1, LIMA1, LIMCH1, LIMD1, LIMS1, LIN7A, LIN7C, LIPA, LLGL1, LMAN1, LMAN2, LMAN2L, LMF2, LMNA, LMNB1, LMNB2, LMO7, LNPEP, LONP1, LOX, LPP, LRCH3, LRP1, LRPAP1, LRPPRC, LRRC47, LRRC58, LRRC59, LRRFIP1, LRRFIP2, LRWD1, LSG1, LSM12, LSM14A, LSM14B, LSM4, LTBP1, LTV1, LUC7L3, LUZP1, LYAR, LYSMD2, MACF1, MACROH2A1, MADD, MAF1, MAGED2, MAGOHB, MAGT1, MAK16, MAN2B1, MAN2B2, MAP1A, MAP1B, MAP1S, MAP2, MAP2K1, MAP2K2, MAP2K3, MAP2K4, MAP3K11, MAP3K2, MAP3K20, MAP3K7, MAP4, MAP4K4, MAP4K5, MAP7D1, MAP7D3, MAPK1, MAPK3, MAPKAP1, MAPKAPK2, MAPRE1, MAPRE2, MARCKS, MARCKSL1, MARK2, MARK3, MARK4, MAT2A, MATR3, MBOAT7, MCM2, MCM3, MCM4, MCM6, MCRIP1, MDH1, MDH2, MEA1, MECP2, MEPCE, MESD, MEST, METAP2, MEX3D, MGARP, MGP, MGST1, MIA3, MICAL1, MICAL2, MICALL1, MICALL2, MIF4GD, MKI67, MLEC, MLPH, MMGT1, MNAT1, MOB1A, MOB2, MON1A, MON2, MPDU1, MPHOSPH10, MPP2, MPST, MPZL1, MRC2, MRE11, MRFAP1, MRPS10, MRPS16, MRPS17, MRPS22, MRPS23, MRPS31, MRPS34, MRPS5, MRPS9, MRTO4, MSH6, MSI2, MSN, MTDH, MTERF4, MTM1, MTMR10, MTMR12, MTMR14, MTMR2, MTMR6, MTMR9, MTOR, MTPN, MTRES1, MTREX, MVB12A, MVD, MVP, MXRA7, MYBBP1A, MYDGF, MYEF2, MYG1, MYH10, MYH14, MYH9, MYL1, MYL12A, MYL6, MYL9, MYO10, MYO1B, MYO1C, MYO1E, MYO5A, MYO6, MYO9B, MYOF, MZT2B, NAA10, NAA15, NAA30, NAA35, NAB2, NACA, NACC1, NADK, NAGK, NANS, NAP1L1, NAP1L4, NAP1L5, NAPA, NAPG, NARS1, NASP, NAV1, NBAS, NBEAL1, NCAPG, NCBP1, NCBP2, NCBP3, NCK1, NCK2, NCKAP1, NCKIPSD, NCOA5, NCOA7, NCSTN, NDE1, NDRG1, NDRG3, NECTIN2, NEDD4, NEDD4L, NEK1, NEK7, NEK9, NELFA, NELFB, NELFCD, NELFE, NEMF, NES, NEXN, NF1, NF2, NFIA, NFIB, NFKB1, NFKB2, NFKBIB, NHERF1, NHERF2, NHP2, NHSL1, NIBAN1, NIBAN2, NIFK, NIP7, NIPSNAP1, NIPSNAP3A, NISCH, NKRF, NME2, NMNAT1, NMT1, NMT2, NNMT, NOAZFP, NOC2L, NOC4L, NOL9, NONO, NOP10, NOP14, NOP2, NOP56, NOP58, NOP9, NPC2, NPLOC4, NPM1, NPM3, NPR3, NR2F2, NR3C1, NRBP1, NRBP2, NRDC, NSF, NSFL1C, NSUN2, NT5C2, NUCB1, NUCB2, NUCKS1, NUCLEOLIN, NUDC, NUDT11, NUDT16, NUDT2, NUDT21, NUDT5, NUFIP2, NUMB, NUMBL, NUP107, NUP153, NUP155, NUP160, NUP205, NUP214, NUP43, NUP85, NUP93, NUP98, NXF1, NXN, OAT, OGA, OGFOD1, OGFR, OGFRL1, OPA1, OPTN, OSBP, OSBPL2, OSGEP, OSTF1, OTUB1, OTUD7B, OXCT1, OXR1, OXSR1, P3H1, P3H4, P4HA1, P4HA2, P4HB, PA2G4, PABPC1, PABPN1, PACS1, PACSIN2, PACSIN3, PAFAH1B1, PAICS, PAK1, PAK2, PAK4, PALLD, PALM2AKAP2, PALMD, PAM, PANK2, PANK3, PANK4, PAPOLA, PAPSS2, PARD3, PARG, PARN, PARP1, PARVA, PATL1, PAWR, PAXX, PBDC1, PBRM1, PBXIP1, PCBP1, PCBP2, PCNP, PCYT1A, PDAP1, PDCD10, PDCD11, PDCD4, PDCD5, PDCD6, PDCL, PDCL3, PDE1C, PDE3A, PDE4DIP, PDE5A, PDE6D, PDGFRB, PDHA1, PDHB, PDIA4, PDIA6, PDLIM1, PDLIM2, PDLIM4, PDLIM5, PDLIM7, PDPK1, PDS5A, PDS5B, PDXDC1, PDZD8, PEA15, PEBP1, PELO, PES1, PEX11B, PFDN1, PFDN2, PFDN4, PFKFB2, PFKL, PFKM, PFKP, PFN1, PGAM1, PGK1, PGRMC1, PGRMC2, PHACTR2, PHACTR4, PHC2, PHF2, PHF5A, PHF6, PHKB, PHKG2, PHLDA2, PHLDB1, PHLDB2, PI4KA, PI4KB, PIH1D1, PIK3C2A, PIK3R2, PIK3R4, PIKFYVE, PIP, PIP4K2A, PIP4K2B, PIP4K2C, PIP5K1A, PIP5K1C, PITPNB, PITPNM1, PJA2, PKM, PKN1, PKN2, PKP1, PKP2, PLA2G15, PLA2G4A, PLBD2, PLCB1, PLCB3, PLCD1, PLCD3, PLCG1, PLCL2, PLEC, PLEKHA1, PLEKHA3, PLEKHA5, PLEKHF1, PLEKHM2, PLEKHO2, PLIN3, PLOD1, PLOD2, PLS3, PML, PNKP, PNMA2, PNPLA6, POGZ, POLE3, POLR1A, POLR1B, POLR1C, POLR1D, POLR1F, POLR2A, POLR2B, POLR2C, POLR2E, POLR2G, POLR2H, POLR3C, POLR3F, PON2, POP1, POP5, POP7, PPAN, PPFIA1, PPFIBP1, PPIA, PPIB, PPIL1, PPIL4, PPIP5K2, PPM1F, PPM1G, PPM1H, PPME1, PPP1CA, PPP1CB, PPP1CC, PPP1R11, PPP1R12A, PPP1R12C, PPP1R13L, PPP1R14A, PPP1R18, PPP1R2, PPP1R3D, PPP1R7, PPP1R9B, PPP2CA, PPP2R1A, PPP2R5A, PPP2R5B, PPP2R5D, PPP2R5E, PPP4C, PPP4R1, PPP4R2, PPP4R3A, PPP6C, PPP6R1, PPP6R2, PPP6R3, PRAF2, PRCP, PRDX1, PRDX2, PRDX3, PRDX4, PRDX6, PREX1, PRKAA1, PRKAB1, PRKAB2, PRKACA, PRKACB, PRKAG1, PRKAG2, PRKAR1A, PRKAR1B, PRKAR2A, PRKAR2B, PRKCA, PRKCD, PRKCI, PRKCSH, PRKD1, PRKDC, PRKRA, PRMT3, PRMT5, PRPF3, PRPF31, PRPF6, PRPF8, PRPSAP1, PRPSAP2, PRRC1, PRRC2A, PRRC2B, PRRC2C, PRXL2A, PSAP, PSIP1, PSMA1, PSMA2, PSMA3, PSMA4, PSMA5, PSMA6, PSMA7, PSMB1, PSMB2, PSMB3, PSMB4, PSMB5, PSMB6, PSMB7, PSMB8, PSMB9, PSMC1, PSMC2, PSMC3, PSMC4, PSMC5, PSMC6, PSMD1, PSMD10, PSMD11, PSMD12, PSMD13, PSMD14, PSMD2, PSMD3, PSMD6, PSMD7, PSMD8, PSMD9, PSME1, PSME2, PSME3, PSME3IP1, PSMF1, PSMG1, PSMG2, PSMG3, PSPC1, PTEN, PTGES, PTGES3, PTGIS, PTK2, PTK2B, PTK7, PTMA, PTMS, PTPN1, PTPN11, PTPN12, PTPN13, PTPN14, PTPN23, PTRH2, PTS, PUF60, PUM1, PUM2, PURA, PURB, PUS1, PUS7, PWP1, PXK, PXN, PYGB, PYGL, PYGM, QRICH1, RAB11B, RAB11FIP5, RAB12, RAB18, RAB1A, RAB23, RAB27A, RAB28, RAB29, RAB2A, RAB31, RAB33B, RAB3B, RAB3GAP1, RAB3GAP2, RAB6A, RAB7A, RABGAP1, RABGAP1L, RACK1, RAD23A, RAD50, RAE1, RAF1, RAI14, RALA, RALGPS2, RALY, RAN, RANBP1, RANBP2, RANBP3, RANGAP1, RAP1B, RAP1GDS1, RAPGEF2, RAPGEF6, RAPH1, RARS1, RASA2, RASA3, RAVER1, RB1, RBBP4, RBBP7, RBM10, RBM12, RBM12B, RBM14, RBM15, RBM19, RBM28, RBM39, RBM4, RBM5, RBM6, RBM8A, RBMS1, RBMX, RBMXL1, RBSN, RBX1, RCAN1, RCAN3, RCC1, RCC2, RCL1, RCN1, RCN2, RCN3, RDH11, RDX, REEP3, REEP5, RELA, RELCH, RELL1, RER1, RETREG2, RETREG3, RFC1, RFC2, RFC3, RFC4, RFC5, RFTN1, RGL2, RGP1, RGS10, RHOC, RHOG, RIC1, RIC8A, RICTOR, RILPL1, RIOK2, RIOK3, RIPOR1, RLIG1, RMC1, RND3, RNF123, RNF14, RNF181, RNF213, RNH1, ROBO1, ROCK1, ROCK2, RPAP3, RPL10, RPL10A, RPL11, RPL12, RPL13, RPL14, RPL15, RPL17, RPL18, RPL18A, RPL19, RPL21, RPL22, RPL22L1, RPL23, RPL23A, RPL24, RPL27A, RPL28, RPL3, RPL30, RPL31, RPL34, RPL38, RPL4, RPL5, RPL6, RPL7, RPL7A, RPL9, RPLP0, RPLP1, RPLP2, RPN1, RPN2, RPP25L, RPP30, RPP38, RPP40, RPRD1A, RPRD1B, RPS11, RPS14, RPS16, RPS17, RPS18, RPS19, RPS2, RPS20, RPS21, RPS23, RPS24, RPS26, RPS27, RPS27L, RPS3, RPS3A, RPS6, RPS6KA4, RPS6KB1, RPS6KB2, RPS6KC1, RPS7, RPS8, RPS9, RPSA, RPTOR, RRAGA, RRAGC, RRAS2, RRBP1, RRM2, RRP1, RRP12, RRP15, RRP1B, RRP8, RRP9, RSL1D1, RSU1, RTN1, RTN3, RTN4, RUFY1, RUFY3, RUNX1, RUVBL1, RUVBL2, RWDD1, RWDD2B, RWDD4, S100A13, S100A16, S100A6, S100A7, S100A8, SAAL1, SACM1L, SAE1, SAFB, SAFB2, SAMHD1, SAR1A, SARNP, SART1, SART3, SASH1, SASS6, SBF1, SBF2, SBNO1, SBSN, SCD, SCFD1, SCNM1, SCO1, SCPEP1, SCRIB, SCYL1, SDAD1, SDF2L1, SDF4, SEC11A, SEC13, SEC14L1, SEC22B, SEC31A, SEC61A1, SEC61B, SEC62, SEC63, SEH1L, SELENOS, SEPTIN10, SEPTIN11, SEPTIN5, SEPTIN6, SEPTIN7, SEPTIN8, SEPTIN9, SERBP1, SERPINB12, SERPINE1, SERPINH1, SESN2, SET, SETD7, SF1, SF3A1, SF3A3, SF3B1, SF3B2, SF3B3, SF3B6, SFPQ, SGPL1, SGTA, SGTB, SH3BGRL3, SH3BP1, SH3BP4, SH3D19, SH3GL1, SH3KBP1, SH3PXD2B, SH3RF1, SHC1, SHFL, SHROOM2, SIK2, SIK3, SIL1, SIPA1, SIPA1L3, SIRT2, SIRT6, SKIC2, SKIC3, SKIC8, SKP1, SLAIN2, SLC4A1AP, SLIRP, SLK, SLTM, SMAD2, SMAD3, SMARCA1, SMARCA4, SMARCA5, SMARCAD1, SMARCC1, SMC1A, SMC2, SMC3, SMC4, SMG1, SMG6, SMG7, SMG8, SMIM13, SMPD1, SMTN, SMYD5, SNAPIN, SND1, SNRNP200, SNRNP70, SNRPA, SNRPA1, SNRPD1, SNRPD2, SNRPD3, SNRPN, SNTA1, SNTB1, SNTB2, SNU13, SNUPN, SNW1, SNX1, SNX12, SNX17, SNX18, SNX2, SNX24, SNX3, SNX33, SNX4, SNX5, SNX6, SNX7, SNX9, SOD2, SORBS2, SORBS3, SOS1, SOS2, SP100, SPAG9, SPARC, SPAST, SPATS2, SPATS2L, SPC24, SPCS2, SPCS3, SPECC1L, SPG21, SPIRE1, SPTAN1, SPTBN1, SPTLC1, SPTLC2, SQOR, SQSTM1, SRC, SRFBP1, SRGAP1, SRGAP2, SRP68, SRP72, SRPK1, SRPK2, SRPRA, SRPRB, SRRT, SRSF1, SRSF10, SRSF2, SRSF3, SRSF6, SRSF7, SRSF9, SSB, SSH1, SSH3, SSR1, SSR3, SSR4, SSRP1, ST13, STAM, STAM2, STARD13, STAT1, STAT3, STAU1, STC1, STIM1, STING1, STIP1, STK10, STK11IP, STK24, STK25, STK26, STK3, STK38, STK39, STMN1, STRADA, STRAP, STRIP1, STRN, STRN3, STRN4, STT3A, STT3B, STUB1, STX12, STX4, STX5, STX7, STXBP5, SUB1, SUFU, SUGP1, SUGP2, SUMO1, SUPT16H, SUPT4H1, SUPT5H, SUPT6H, SURF2, SURF4, SVIL, SWAP70, SYAP1, SYDE1, SYMPK, SYNC, SYNCRIP, SYNE1, SYNJ1, SYNJ2, SYNPO, SYNPO2, TAB1, TAB2, TAF2, TAGLN, TALDO1, TANC1, TAOK1, TAOK2, TAOK3, TARS1, TBC1D10A, TBC1D10B, TBC1D15, TBC1D17, TBC1D2, TBC1D22A, TBC1D23, TBC1D2B, TBC1D31, TBC1D4, TBC1D5, TBC1D8B, TBC1D9B, TBCA, TBCB, TBCD, TBL2, TCEA1, TCERG1, TCF25, TCIM, TCP1, TCP11L1, TDRP, TEAD1, TECPR2, TECR, TELO2, TES, TEX264, TFCP2, TFE3, TFG, TFPI, TFPI2, TFRC, TGFB1I1, TGM2, TGM3, TGOLN2, THOC2, THUMPD1, TIPE3, TIPRL, TJP1, TJP2, TLE5, TLN1, TLN2, TMA16, TMED1, TMED10, TMED2, TMED7, TMED9, TMEM109, TMEM214, TMEM33, TMEM43, TMOD3, TMPO, TMT1A, TMX1, TMX3, TMX4, TNPO1, TNPO3, TNS1, TNS3, TOLLIP, TOM1, TOM1L2, TOMM70, TOP1, TOP2A, TOP2B, TOR1AIP1, TP53BP2, TP53I11, TPD52, TPD52L2, TPI1, TPM1, TPM2, TPM3, TPM4, TPMT, TPP1, TPRN, TPX2, TRA2B, TRAF7, TRAM1, TRAM2, TRAP1, TRAPPC1, TRAPPC11, TRAPPC12, TRAPPC3, TRAPPC4, TRAPPC5, TRAPPC6B, TRAPPC8, TRIM16, TRIM24, TRIM26, TRIM28, TRIM3, TRIM32, TRIM56, TRIO, TRIOBP, TRIP10, TRIP12, TRIR, TRMT1, TRMT112, TRPT1, TSC2, TSC22D1, TSC22D4, TSG101, TSR1, TSR3, TTC28, TTC39B, TTLL12, TTN, TTPAL, TUBA1A, TUBA1B, TUBA1C, TUBA4A, TUBB, TUBB2A, TUBB3, TUBB4A, TUBB4B, TUBB6, TUBB8, TUBGCP2, TUBGCP3, TUFM, TUT7, TWF1, TWF2, TXLNA, TXN, TXNDC12, TXNDC5, TXNDC9, TXNIP, TXNL1, TXNRD1, TYW3, U2AF2, UACA, UBA1, UBA2, UBAP2L, UBB, UBE2E3, UBE2H, UBE2I, UBE2M, UBE2O, UBE2Q1, UBE2R2, UBE2Z, UBE3C, UBE4A, UBE4B, UBL4A, UBL7, UBQLN2, UBR3, UBR4, UBXN1, UBXN7, UCHL1, UCHL3, UCK2, UCKL1, UFD1, UFL1, UGGT1, UHRF1, UNC119, UNC119B, UNC13B, UNC45A, UPF1, UPF2, URI1, USO1, USP10, USP11, USP14, USP15, USP24, USP25, USP32, USP35, USP36, USP39, USP4, USP40, USP43, USP46, USP47, USP48, USP5, USP7, USP8, USP9X, USP9Y, UTP14A, UTP18, UTP20, UTP25, UTRN, UXT, VAMP2, VAMP4, VAPA, VAPB, VARS1, VASP, VAT1, VCL, VCP, VCPIP1, VIM, VIPAS39, VPS13C, VPS13D, VPS16, VPS18, VPS26A, VPS26C, VPS28, VPS29, VPS33B, VPS35, VPS41, VPS45, VPS4A, VPS4B, VPS50, VPS51, VPS52, VPS53, WAPL, WARS1, WASF1, WASF2, WASF3, WASHC4, WASHC5, WASL, WDFY3, WDR11, WDR13, WDR20, WDR3, WDR36, WDR37, WDR4, WDR44, WDR47, WDR55, WDR6, WDR7, WDR70, WDR77, WIPF2, WIZ, WNK1, WRAP53, WWC2, WWTR1, XPO1, XPO6, XRCC1, XRCC5, XRCC6, XRN1, XRN2, YAP1, YBX1, YBX3, YIF1A, YIF1B, YLPM1, YRDC, YTHDC2, YWHAB, YWHAE, YWHAG, YWHAH, YWHAQ, YWHAZ, ZC3H11A, ZC3H14, ZC3H15, ZC3H7B, ZC3HAV1, ZC3HC1, ZCCHC24, ZCRB1, ZFP36L1, ZFP36L2, ZFPL1, ZFR, ZFYVE16, ZMPSTE24, ZNF148, ZNF207, ZNF326, ZNF428, ZNF579, ZNF622, ZNF638, ZNF787, ZYX, ZZEF1
Column: mmc4.xlsx-Phosphoproteins-Unnamed_2
Caption: Table S4 Proteins, phosphoproteins and corresponding peptides identified by LC-MS/MS in primary meningiomas and control cells

Genes (431): AAK1, ABL1, ACLY, ACTC1, ACTN4, ACTR10, AFAP1, AHNAK2, AKAP12, ALPK2, AMPD2, AMPD3, AMPH, ANAPC7, ANK1, ANK3, ANKHD1, ANXA3, ANXA8, AP1G1, API5, APOBEC3C, ARFGAP1, ARFGEF3, ARHGAP12, ARHGAP35, ARHGEF40, ARID1A, ARMC9, ARSB, ASAP1, ASCC2, ASCC3, ASPH, ATG4B, ATP5PB, BACC1, BAIAP2, BAIAP2L1, BAZ1B, BCKDK, BCL2L13, BSDC1, BSG, BZW2, C12orf43, CACYBP, CALM2, CALU, CAP2, CARMIL2, CASK, CBR3, CBX1, CBX3, CD248, CDCA5, CDK1, CDK17, CDK2, CEBPD, CENPV, CHLSN, CLPTM1L, CMSS1, CMTR1, CNPY2, COBLL1, COL1A1, COMT, COPS4, CORO1C, CPNE7, CPQ, CRELD1, CRNKL1, CRYAB, CSDE1, CSE1L, CSNK1D, CTNNB1, CTNND1, CTPS1, CTSA, CTSC, CTSD, CUTA, CWC27, CYB5R3, DBN1, DCAF7, DCK, DCLK1, DDA1, DDB1, DDB2, DDOST, DDX10, DDX24, DDX46, DDX5, DDX50, DEK, DENND2A, DEPTOR, DHX15, DHX16, DHX29, DHX38, DHX9, DIAPH1, DMD, DNAJA1, DNAJA2, DNAJC17, DNAJC6, DNM1, DOCK5, DOCK6, DOP1B, DPYSL3, DRAP1, DRG1, DRG2, DTX3L, DYNLL1, EGFR, EHBP1, EHBP1L1, EIF1AX, EIF2AK2, ELOB, ENDOD1, EPB41L3, EPHA2, EPS15, EPS8, EPS8L2, ERCC6, EZR, FAM169A, FHOD1, FKBP4, FKBP5, FLNB, FMNL2, FMR1, FN1, FNBP1, FNDC3B, FNIP1, FOXC2, FRMD6, FRMD8, GBE1, GEMIN5, GFPT2, GIPC1, GPN1, GRK5, GTPBP1, H1-2, H2AC11, H2BC11, H2BC12, H4C1, HELZ, HEXA, HMGB2, HMGCL, HNRNPH2, HNRNPM, HNRNPR, HP1BP3, HS1BP3, HSPA1A, HSPA4, HSPA8, HSPB1, IGF2BP1, IGF2BP3, IKBIP, IQGAP3, ITPA, ITSN1, IVNS1ABP, IWS1, JMY, JUP, KCTD12, KIAA1217, KLHDC4, KNOP1, KRT18, LCMT1, LDHA, LIMCH1, LIN7C, LMNA, LNPEP, LRCH3, LRPAP1, LRRFIP2, LUZP1, LYSMD2, MAGED2, MAGOHB, MAP1A, MAP3K20, MAT2A, MBD2, MECP2, MGST1, MICAL1, MICAL2, MOSPD2, MPST, MPZL1, MRE11, MRPL1, MRPS14, MRPS9, MSH6, MVD, MYL6, MYLK, MYO1C, MYO5A, MYOF, NAV1, NCEH1, NCOA7, NCOR2, NEDD4, NEXN, NF2, NHERF1, NHERF2, NHSL1, NMNAT1, NOB1, NOL9, NOM1, NONO, NPHP3, NPM3, NSFL1C, NSUN5, NXN, OPTN, OXSR1, P3H1, P3H3, P3H4, P4HA2, PABPC1, PABPN1, PACS1, PACSIN2, PALM2AKAP2, PCBP1, PDE1C, PDLIM1, PDLIM2, PDLIM5, PEDS1, PEX11B, PFDN2, PFKM, PGRMC1, PIP, PITPNB, PITPNM1, PKP2, PLA2G4A, PLCB1, PLCD1, PLEKHA5, POLR1C, PPA2, PPM1G, PPM1H, PPP1R12C, PPP1R13L, PPP1R14A, PPP1R9B, PPP2R5B, PRDX6, PRKACB, PRKAR2B, PRKD1, PRKDC, PROSER2, PSIP1, PSMB10, PSMB2, PSMB7, PSMB8, PSMB9, PSME1, PSME2, PSME3, PSME3IP1, PTGES, PTK7, PTPN12, PTPN14, PUF60, PUS7, PXN, PYGB, RAB11FIP1, RABGAP1L, RAD50, RAI14, RAP1B, RAPGEF2, RBM34, RBM39, RCAN1, RECQL, RFC4, RFC5, RFTN1, RGS10, RIC1, RLIG1, RND3, RNH1, RNPEP, ROBO1, RPL19, RPL24, RPL28, RPL31, RPL32, RPN1, RPN2, RPP40, RPRD1B, RPS14, RPS21, RPS27, RPS6KA4, RRBP1, RSU1, RTN1, RTN4, S100A10, SAMHD1, SCAF11, SCD, SCP2, SERPINB12, SH3BP1, SHTN1, SIPA1, SIRT2, SKIC2, SKIC3, SKP1, SMAD3, SMC4, SNRPD3, SNTB1, SNX18, SNX2, SNX25, SPIN1, SPTLC2, SRP68, SRP72, SRPRA, SRPRB, SRSF2, SRSF7, SSRP1, ST13, STAT1, STAU2, STIP1, STK11IP, STK39, SUFU, SUPT16H, SUPT6H, SYAP1, SYNJ2, SYNRG, TAB1, TAGLN2, TALDO1, TANC1, TBC1D2B, TBC1D9B, TCEAL5, TERT, TES, TGFB1I1, TJP2, TLN2, TMPO, TNPO1, TNS3, TOM1, TOP2A, TOR1AIP1, TPI1, TRAPPC1, TRIM16, TRIM3, UBE4B, UCK2, UFL1, UHRF2, UNC45A, USO1, USP35, USP40, VASP, VPS16, VPS41, WAPL, WARS1, WDR13, WDR70, YWHAE, ZFP36L1, ZNF185, ZNF326, ZZEF1
Column: mmc9.xlsx-Sheet1-Unnamed_1
Caption: significantly upregulated, whilst 195 were significantly downregulated (p < 0.05, Log2FC > 1/<− 1, **Table S9**)  Table S9Phosphoproteins significantly differentially expressed in Ben Men-1 cells vs. HMC

Paper: PMC5474504 (part 1 of 3)
